Paper: PMC11221652
Source: Rummagene, which extracts columns of genes from supplementary tables. Genes are given as human symbols even where the study used another organism, and not in the table's order.

Column: pone.0293718.s001.xlsx-Sheet1-Unnamed_1
Genes (21): IL6, TBP, TLR3, GAPDH, IL17A, TLR7, ACTB, TLR2, IL1R1, NOD2, TLR6, TLR9, CD40, IL1A, HPRT1, IL15, IL23A, YWHAZ, IL18, IL13, LY96

Column: pone.0293718.s002.docx-4-Unnamed_0
Genes (16): TLR2, IL23A, TLR9, TLR6, TLR3, IL1R1, IL1A, IL17A, LY96, CD40, IL6, IL18, IL15, IL13, TLR7, NOD2
